Paper: PMC5033653 (part 5 of 20)
Gene lists read by software from the paper's tables and supplementary files (Rummagene). Names were converted to human gene symbols, whatever the organism studied; row order is not kept.

Column: NIHMS753666-supplement-2.xlsx-p1274-GENE_IDS
Genes (1089): MRS2, SCAMP3, CD58, C15orf40, DROSHA, RBFA, TP53TG3D, PARP4, ABTB3, NOP14, SFXN3, ITGA6, GOLGA6C, MAIP1, MASP2, EFCAB6, SPRY2, TOP6BL, BICD1, PBRM1, RGS12, VWA2, TSPY8, CNGA2, GOLGA8S, SLC22A23, CFAP69, TENT5A, ICOSLG, UBXN11, ADAMTS2, FHAD1, KY, PLCXD1, ASXL2, MYOM3, OXSM, KRT8, KCNMA1, FAM8A1, THADA, LILRB5, PSG4, KIFAP3, MUC5B, CNOT2, ZNF568, CYP4F3, TRIOBP, SLC19A1, NACA, UNC13D, IVL, C11orf96, DUS1L, PCDHA9, LORICRIN, OBSCN, OR2T35, DMRTA1, CLN6, SPEF2, PLEC, TLR5, PCSK1, ZNF492, ARHGEF5, ZNF804B, OR4A16, C7orf25, TSKS, MYO9A, OGFR, RBMXL3, CEP162, TSTD2, MAG, GLP1R, MTMR9, ELP4, UPK3BL1, ZNF697, ABCG5, ABCC3, TCTN1, PRB1, PDIA2, KRT77, BCDIN3D, ENTPD3, RCSD1, GALNT2, HPCAL1, SLC25A38, ABCA4, GOLGA8M, AHRR, DDX25, STARD9, SPDYE1, MUC20, EVI5, CACNA1C, ZNF700, MUC12, PTAFR, NKX2-3, LILRA6, MEP1B, LMNTD1, LDLRAD3, FOXD4L5, CBFA2T3, ESRRB, LCN9, KRT13, THAP7, SPATA46, SACK1B, BRI3BP, GPR68, AK2, TDG, PTTG2, CFAP20DC, SLC9C1, TMEM259, NOP9, NOTCH2, IFIH1, TRPM2, BLTP2, ADGB, PLEKHH3, CSMD3, ZNF28, DCTN1, ENAH, MAPK15, CIMAP1D, MUC2, AKAP13, ABCC1, TOP1MT, RP1L1, TBP, PRR36, SHANK2, SYTL2, LMF2, FANCI, MADCAM1, KRTAP6-2, ZNF571, ADAM23, CENPN, H1-6, PLXNA2, PCBP4, KIAA1549, BPHL, RHBDL2, HLA-B, GOLGA2, SLC35E3, PLA2G4F, SYNE1, HAAO, ZBTB32, ANKZF1, IQCN, C1GALT1, TCP11L2, USF3, LMOD1, AGL, CDH23, MROH2A, ANGPTL6, HRCT1, NOP2, BSDC1, COL6A6, RNF19B, ABHD1, DENND5B, APOB, ARMH4, EGFL7, OTP, SALL3, TOP3B, SSTR1, SMO, IL5RA, POM121, ABCA7, CDKL3, SLC47A1, PIP4P1, ENTPD4, CCDC181, ENPP1, BTN3A1, OR9G4, KIAA0586, C2CD3, ERICH6, RPL28, ZNF844, GREB1L, MUC1, SOAT2, IQSEC3, KRTAP1-1, NUP153, TGFB2, ARAP1, PROP1, PCSK5, UBL4B, SLC6A3, ECM2, TAF4, DCLK2, OR2J1, RPS6KA5, OR11H12, RPTN, DNAH7, TTYH1, DSC1, NOC4L, LRRC37A3, UNKL, KYAT1, CGB1, EDEM3, HRAS, ANKRD54, EBNA1BP2, CACNA2D2, SLC9B1, ACP5, APH1B, EP400, NKD1, MYO15A, FDXACB1, IL3RA, NOB1, FAM47A, INF2, DENND2A, LIPE, ITPRIPL2, SAMD9, EEF2K, PLCB3, CAV1, ZNF71, NPAP1, XDH, CRB2, BCL2L10, SH3TC2, SPATA24, TMEM169, COL20A1, NLRP2, DISP3, KRTAP4-2, ZPBP, TUBB8B, ZKSCAN1, PYGO1, ARC, TTC31, RTL10, KIF4B, CD160, CLRN3, MRGPRX4, UNC45B, HLA-DRB1, NOTCH4, TPPP2, ALAS2, ANKMY1, WWC2, HAUS2, MYRIP, TXNDC2, SLC4A7, PCSK9, SPATA31D1, LTBP2, CPD, TRIM64B, QRICH2, EXOC4, DNAAF5, MUCL3, MLH3, TDRD15, FAM209B, PDIA5, KCNC3, AEBP1, STEAP1, LRFN5, FLG2, SLC8A2, NCOR2, RASAL1, OR4B1, MPRIP, FEZ2, GCH1, KNDC1, RBM19, CCDC178, FLT4, SCARA5, ZNF443, LDLR, NEU2, PCDHB10, DSPP, GAGE2A, PLEKHF1, ZBTB7B, GPX1, MKKS, EIF3J, PHLPP1, SBK1, QRFPR, OR4N4, IFIT1, ZNF414, CEP192, HRNR, TSPOAP1, ABCB8, KRTAP10-6, EVC2, POMGNT1, SCAND1, FAM47C, PRB4, OXCT1, PRIMA1, CASKIN2, DEUP1, STARD8, GPRASP1, CYP2J2, ANXA10, CDHR5, SPTBN5, DNAI4, DCPS, NVL, SP8, SORCS2, FMN2, ZNF626, AHNAK, SEC23B, PROM1, PRKRA, LYST, LACTB, POLK, BFSP1, THSD7A, ATXN7, NUP210L, UNK, MIB2, DDX51, TNRC18, HVCN1, COL28A1, SRCAP, AVEN, LRIG1, KLK5, DDO, CEP128, TAS2R4, ADAMTS1, MAGEA6, TLR3, BTBD2, CNTFR, DPY19L3, SYT7, PRR12, PBX2, TEX55, MYH7B, SRPX2, OR10J5, ZNF257, CACNA1G, RASA4B, ZNF839, TNFAIP2, ZNF165, TDRD12, GPSM1, MERTK, ASCC2, C2, BGN, ZBTB38, NPIPB2, DUSP10, VCX3A, MMP13, DPP6, EFCAB14, HLA-DRB5, TM4SF20, TMPRSS9, KRTAP5-5, CBX4, RIF1, NPIPB12, FOXE1, PRAMEF4, ADAMTSL3, CDK13, TRMT6, SH3BP5L, SIX2, ZDHHC7, FFAR4, ABCC2, PRAMEF1, KCNG4, OR6B2, MUC6, HEPH, TFG, LEMD3, GOLGA8N, ANKRD42, AHNAK2, TAL1, SBSN, SBF1, CCDC175, ALS2, ASIC5, KRTAP4-7, SLC35D2, GTF2IRD2B, RRBP1, CAMKK2, ELMO3, OR52W1, SEMA7A, ZNF429, ATP10A, ZNF341, ESX1, DCAF8L2, ZFHX4, TMEM145, SRPK2, CCNJ, VPS16, CACHD1, CCT8, ECE2, CFAP44, SMPD1, ITGA1, CNTNAP3B, FBXO45, ASXL3, PCDHGA5, NANOS1, DLX6, PPARGC1B, RBM39, RRAS, SDK1, AP4S1, SOCS6, AGAP3, MCC, BHLHE23, CYP26A1, FRMD3, PLXNB1, FADS6, NKD2, TECTB, TSPYL5, MICU2, FUT3, OR51L1, MMP10, COL12A1, LCA5, TRUB1, LY6K, ZDHHC11, GRAMD2A, TRIP6, FHOD1, RNF212, TENM3, LRP5, ATP8B3, CADPS2, SPRN, MUC16, CLDN2, HHIPL2, TTC17, PRAM1, MAEL, SIGLEC14, USH2A, ZNF729, ZNF678, DMRTB1, FOXK2, ZAN, EPO, LONP1, CTSA, LZTS1, MMS22L, ECI2, GOLGA6L2, PCDHB15, EML5, ELFN1, A3GALT2, STIP1, IQSEC2, CPNE1, OPLAH, MTX1, KRTAP5-1, LRRC37A2, GARIN5A, NOMO3, FBXO25, FBLN7, EVL, SHPK, FAM186A, PLOD2, ATF7IP2, ETS2, TIMCC, TNRC6C, NAV2, UTF1, TAF9B, PPP6R1, PAPLN, CAPN12, HSD11B1L, MGA, LURAP1L, PKP4, OXSR1, AGAP6, ANGEL2, CELSR2, BICRA, BPTF, HEBP1, FBXO33, INTS4, ITGA5, DHX36, KRT18, GOLGA8Q, DGKQ, CRNN, AUTS2, COQ8A, ITPRID1, ADAMTS7, LIAT1, TATDN1, STAB2, MARVELD2, KMT2C, TMEM207, PDHX, GOLGA8K, SNTG2, HLA-DQA1, ZNF141, KRTAP5-4, EPB41L3, GSPT1, CHSY1, KAT6A, FRMPD2, CECR2, C1orf94, LAMA2, NEU4, MESP1, SLC17A8, KCTD1, PKP2, LCMT2, MYH8, NIPAL4, LMTK3, SETD5, RPL22, ARFGAP2, FOXN4, HSPG2, ZNF544, MRPL38, ASAP1, HLA-DQA2, ARHGAP33, ECEL1, OR2T34, SPINT1, SUGCT, FNIP2, GRIPAP1, PTPRQ, SLC22A6, EHBP1L1, NXPH2, HPS3, GLTP, PI3, FSIP2, TPSB2, TMEM186, GALNT9, SHROOM4, PEX1, MOB3A, RHOXF2, CHST8, MTPAP, ZNF343, WBP2NL, PTPRN2, APBA3, DHCR24, APPL2, CGRRF1, STMP1, SHC2, MTMR14, FBRSL1, ZNF749, MET, CCDC40, RNF145, ACOX2, SLC7A4, LARP7, OR51A4, HLA-DQB1, RGSL1, TGOLN2, DEAF1, C10orf71, LILRB2, CLEC18A, ATN1, SYNGAP1, CHTF18, KRTAP4-5, CATIP, GNL3L, OR2T2, TG, MICAL3, SAMD1, MYO1E, SLITRK5, FOXD4L3, GOT1L1, EPM2A, CNTNAP5, OR10J1, IL33R, FKBP4, NOD1, MISP3, RAB11FIP1, PTCHD4, VEZF1, SLC39A4, KRT10, CCNG2, RARB, ZNF417, SEPTIN7, MANEA, CCDC85C, IGFBP6, PTPRH, AKAP11, ATP1A4, PNKP, ZNF77, DNAH1, BNC2, NPAS1, TRDMT1, OIT3, WDR55, OR5A1, HCN1, MAP3K10, MDN1, CEP85, HEMK2, MCUR1, CLSTN3, DSC2, ARHGEF16, PRDM9, COG2, NAPRT, CMYA5, ERBB3, ANGPTL1, TMPRSS12, BCR, OR5M3, ASPN, NEFH, MN1, PWP1, POU3F2, FAT2, NLRP1, VRTN, TULP4, RPH3AL, HMCN1, CDH13, NXNL1, NANOS2, PLIN1, ATP2A2, RPS6KB2, NPHP4, ANKS3, MYBPHL, KRT82, SRRM1, IL11, AMPH, AVIL, ATM, PAM, ZNF728, LAMB1, ANKDD1B, ALG13, NLGN3, ZNF845, SPATA31H1, CHST15, MED16, TCHH, ZNF732, KNL1, F5, ART3, SOX21, NPIPB5, ADAM28, TCEA1, TBX2, ZFYVE26, SLAMF8, EXD3, PTPN13, MUC21, SHCBP1L, APBB3, TRIM15, CTRC, OR4F17, KRTAP2-2, FBXO47, GON4L, MTERF1, SDK2, OR5P2, LATS1, AGAP5, GEMIN5, MYCBPAP, CHADL, MELK, APOBEC1, ZC3H3, CCNB3, KRTAP10-8, EVC, ALMS1, OR4F15, WIZ, COL16A1, SH3BP5, SARM1, ZNF599, ITGAV, ZSCAN20, STOX2, NUBPL, MSH3, SLC37A4, FANCA, FCGR2A, PIK3R2, SP140L, PTPRB, F7, OR2A25, ZNF91, TM4SF19, SKIDA1, IGSF21, PLEKHG2, ATXN1, SUPT20H, LRRC37A, RNF133, ZNF227, NEXN, FLNB, OR11H1, DEF8, PLCH2, MUC19, BORA, PLA2G6, PDPK1, TRPV4, ADAMTS16, DENND4C, PLEKHH1, SERINC2, PRB2, SHANK1, OTOP3, TRMT44, ADCY10, GPRC5B, KRI1, KIF1A, PRX, GAD2, KRTAP9-2, CCDC81, PABPC3, APC, SPICE1, NPY1R, SOX11, CYP2E1, MUC4, MDC1, ADCY9, C1orf198, CACFD1, DRD4, ALDH3B2, CFAP54, ANKRD60, LIG4, CARMIL3, HLA-A, PEX5, CDK11B, CRYAA, EIF4E1B, PYGM, CLSTN2, USP24, WASF3, CTNNA3, CLC, PLA2G4E, RNF31, RGPD3, ITGAX, CREBBP, ATP13A3, SHANK3, SKA3, CD163L1, ZNF724, ZNF880, FSTL3, PLIN4, PTH1R, FRMPD1, HGSNAT, RASGRP1, KLHDC9, NACAD, ZNF185, SPTBN2, IGFN1, DENND2C, LRP2, GOSR1, SPANXC, ARMCX4, POTEM, DNAH2, CKM, RTTN, ESRRA, CCDC148, TPR, ADH6, PCLO, AZIN2, MORN1, CGB2, ADAMTSL1, RIMBP2, FAAP20, HTT, TRAK1, ACTL7A, RAPGEF5, BRINP1, DOCK6, FN3K, DLGAP5, MYBBP1A, ETFB, ALPG, LDB3, EMC3, ITGB6, CDC42BPG, RGS22, COL23A1, CEL, KRTAP5-7, ZNF771, ERAP2, EXOC6, VPS50, AR, DENND2D, RBFOX2, NHSL3, NDUFV3, BACH2, NCF1, TTC6, KRTAP10-12, GUCY2C, TREH, SEC16A, RPAP2, SMOC2, CTDP1, ZC3H13, NPIPB11, CSF2RA, BMPER, PER3, PRTG, PPP1R3A, SLAIN1, ZNF98, PKD1, SMARCA2, ZNF66, CCDC88C, TP53TG5, SPTY2D1, STMN1, MAML3, MUC17, DENND5A, NAT2, MATCAP2, PABPC1L, TBXT, SKOR1, TTC14, SLC24A3, C10orf53, SGPL1, SCN1B, UCHL5, MEX3B, FOXO6, FAM20C, STAU2, GMCL1, TRIP11, TNXB, MRPS7, KCNN3, RGPD8, PCF11, C1orf185, COL6A2, KRT19, DMRTA2, ZFHX3, MED23, GOLGA8O, DCHS2, RFX2, KDM6B, LNP1, POLRMT, KRTAP4-8, ISM1, TRPM1, CORIN, KATNA1, OR52E2, RHBDF1, VPS13A, MAGEB2, SEPTIN11, CHGB, ADGRL1, KRTAP9-8, ATXN3, DEFB131A, CFAP46, SLC4A3, CDK5RAP1, SLC2A4RG, ATAD3A, ADGRG1, SDC3, DNAH3, SERPINA9, ZNF354A, HCN4, ANKRD34B, CFH, ENHO, ZIC5, TANK, RUSC2, NUGGC, PRDX1, CLIP1, TTN, IFI44L, FAM120B, BIRC2, ITGA4, NOD2, ANK2, KCNMB1, H2BC4, ARMH1, PLBD2, FAM178B, ARSD, HASPIN, SERPINA12, ME1, ADAMTS5, POU6F2, PCDHA3, SVEP1

Column: NIHMS753666-supplement-2.xlsx-p1274-GENE_IDS_CANONICAL
Genes (1010): ME1, CD160, RGSL1, OXSM, KNL1, ZNF141, BIRC2, ATXN3, FOXD4L3, DNAI4, EGFL7, COQ8A, USF3, NANOS1, BICD1, MAEL, ZDHHC7, MUC21, CLN6, ANGPTL1, EIF4E1B, MUC6, PLEKHF1, NOTCH4, SERINC2, MKKS, KRT82, TAL1, SMOC2, KIF4B, RGPD8, SHPK, OIT3, PBRM1, TREH, FOXK2, FLT4, FANCA, GOLGA8N, NANOS2, NXNL1, PLXNB1, CBX4, KRT13, DENND2D, C15orf40, BTBD2, DGKQ, SCN1B, SOX21, OR11H12, ZNF429, ZNF749, NOC4L, ESX1, CACHD1, MUC17, HLA-B, ESRRB, NOD1, NXPH2, ITPRIPL2, OR9G4, ABCA4, CCNG2, UNKL, EVC, FSIP2, RCSD1, SKIDA1, MISP3, CAPN12, NOMO3, CACNA2D2, DOCK6, ZNF845, SLC22A6, RHBDL2, RPL28, CNGA2, NKD1, NUGGC, GAD2, C7orf25, ANK2, LMNTD1, SFXN3, NEU4, ELMO3, ZAN, DCTN1, CEP192, PDIA5, SGPL1, NKD2, KRTAP4-5, PABPC3, SLC24A3, MEP1B, FOXE1, SBSN, RTTN, PLXNA2, TDG, PEX5, DSPP, DSC1, GOLGA6C, C10orf71, RNF212, CYP2E1, DHX36, SERPINA12, DDX25, ZNF492, EVC2, MDC1, ADGB, POM121, GALNT2, TTC31, SBK1, FAM120B, MRPL38, PRKRA, MYO9A, SUPT20H, CLEC18A, MTERF1, MMS22L, SOX11, ECE2, DROSHA, SOAT2, C1orf198, SMO, SPICE1, COL12A1, PRB2, OR2T35, ASCC2, FCGR2A, CLC, UBL4B, HHIPL2, SRPK2, SPDYE1, ARMH1, ASXL2, GRAMD2A, PTPRB, STAU2, NPIPB5, CLRN3, SLC17A8, MUC1, ZC3H13, ETFB, CFAP44, TSPOAP1, COL6A6, AVIL, ANGPTL6, NOP14, CD163L1, NEFH, RRAS, ASIC5, SLC9C1, TP53TG5, PEX1, KIAA1549, ZNF732, AUTS2, MTMR9, RBMXL3, PRX, FAM20C, KCNN3, C1orf185, PPP6R1, RPAP2, CADPS2, TLR5, PCDHA9, CLSTN3, SAMD9, ZC3H3, ZSCAN20, ZNF771, PABPC1L, CACFD1, TCP11L2, MELK, ARMH4, DISP3, KCNC3, DEF8, MESP1, KCNG4, GOLGA8Q, OR5A1, CYP26A1, KRTAP6-2, MADCAM1, ADAM28, ABCC2, HRCT1, ADAMTS1, ZBTB38, ZNF343, SPRN, HVCN1, DEAF1, CLDN2, TBXT, EXD3, KCNMB1, CACNA1G, ECM2, MYRIP, ECI2, RBFA, HPS3, LYST, ZPBP, ATAD3A, FBXO25, SHROOM4, SALL3, LILRB2, ATP10A, ESRRA, GPSM1, RGPD3, ZNF257, PROP1, NPY1R, BNC2, KRTAP4-2, SIGLEC14, LMOD1, ADCY9, DLX6, SH3BP5L, FBXO33, ZNF844, BLTP2, BRINP1, HAUS2, FADS6, DDO, SPATA46, IFIT1, ADAMTSL3, DENND5A, APH1B, UNC45B, BMPER, AKAP13, EPB41L3, KRTAP10-12, PTAFR, TTN, KCNMA1, AVEN, ITGAX, PLCB3, ALG13, ZNF544, FSTL3, HLA-DQA1, DENND2C, ETS2, NUBPL, PDPK1, FAAP20, CEP85, KRT18, ZNF414, F5, GOLGA8S, POU6F2, CNTFR, PCLO, ALMS1, SHCBP1L, ACP5, SEPTIN11, MERTK, CASKIN2, IGFBP6, DNAH3, ENAH, BCR, MSH3, COG2, SKOR1, SEMA7A, HLA-DQB1, ZNF697, BGN, RIF1, PRB4, DCLK2, OR10J5, PRIMA1, RIMBP2, LAMA2, ENTPD3, FRMD3, DRD4, FOXN4, EFCAB6, HCN1, KNDC1, ABCA7, ADH6, AGAP3, PCSK1, FAM8A1, ZNF98, TRMT44, XDH, DMRTA2, LIAT1, TRPM1, OR4F17, TMEM186, LORICRIN, COL16A1, RAPGEF5, PKP4, SPEF2, PIP4P1, ZNF700, MUC19, OR2J1, POTEM, ZNF724, GAGE2A, SERPINA9, TRDMT1, SH3TC2, NPIPB11, ZNF804B, POMGNT1, MYOM3, PROM1, AR, OTOP3, NKX2-3, ARHGEF5, RNF133, ASPN, WASF3, CEL, MROH2A, PLEKHG2, NEXN, SLC4A7, AKAP11, KRTAP5-5, STOX2, SPINT1, CORIN, KRTAP9-8, ANKRD42, RGS22, ZNF417, ABCB8, TCTN1, SHANK3, RUSC2, TNRC6C, ANKDD1B, TBX2, CLSTN2, LRIG1, GLTP, THAP7, TATDN1, PNKP, RBM19, C2, KRTAP9-2, ITGA4, MUC4, ENTPD4, CNTNAP3B, UTF1, LAMB1, SPRY2, OR6B2, KRTAP4-8, EXOC4, SPATA31H1, ZNF599, TOP1MT, BSDC1, ZNF880, DDX51, FEZ2, GOLGA6L2, RBFOX2, ARAP1, ANKMY1, PRAMEF4, ITGA6, ELP4, NUP210L, PLEKHH1, KRTAP1-1, ZNF729, MRGPRX4, ERAP2, ARFGAP2, DCAF8L2, HSPG2, BHLHE23, VPS50, OGFR, PTPRQ, AHNAK2, TGFB2, TPR, IL5RA, AGAP5, MUC5B, STIP1, CHSY1, RPS6KA5, PTPRN2, APOB, KRT77, FOXO6, C11orf96, SHANK2, FRMPD2, H1-6, NLRP1, CCDC181, TECTB, ERBB3, TAS2R4, ARHGAP33, SH3BP5, SLC4A3, APBB3, LNP1, LACTB, OTP, PLA2G6, TANK, CSF2RA, MCUR1, EBNA1BP2, EML5, CKM, SPTY2D1, OR4F15, PWP1, AHNAK, ARMCX4, FLNB, PTH1R, NCOR2, MAGEB2, TRMT6, MET, SLC22A23, ZNF165, GREB1L, ZNF678, LTBP2, CBFA2T3, FFAR4, PCSK9, HMCN1, KIF1A, PLA2G4F, PCDHGA5, ATF7IP2, ABCC3, SLC2A4RG, ERICH6, HGSNAT, ITGA5, SLC25A38, MDN1, H2BC4, EFCAB14, RHOXF2, ADAMTS7, TULP4, NPAP1, TRIOBP, KAT6A, OR51A4, CYP2J2, KLK5, AEBP1, SBF1, CDK13, MUC12, TRIP6, ATP1A4, ALS2, PSG4, TOP3B, UPK3BL1, LRRC37A, INTS4, STMP1, ADGRG1, ALDH3B2, TDRD15, KRTAP5-4, LZTS1, ZNF71, MCC, HRAS, GEMIN5, DNAH7, DNAAF5, NPIPB12, RTL10, DENND4C, PARP4, OR4B1, TM4SF19, PLCXD1, BCDIN3D, SLAMF8, CAV1, LMTK3, CEP162, ASXL3, ITGB6, NAT2, POLK, KRT8, PTTG2, FKBP4, CPD, ABHD1, HEBP1, STARD9, OXCT1, OR2T34, OBSCN, APOBEC1, BPTF, MYBPHL, MRPS7, CSMD3, OR4N4, OR51L1, MYO15A, TSKS, IL3RA, HEMK2, PYGM, CPNE1, CREBBP, FBRSL1, SLC8A2, ADAMTS2, ATXN7, TMPRSS12, MYH7B, TGOLN2, ANKRD34B, KRTAP10-6, GPRASP1, IFIH1, TMPRSS9, GOSR1, DEFB131A, AGAP6, ANXA10, AHRR, ENHO, SYNGAP1, DUS1L, PAM, HLA-DQA2, EP400, MARVELD2, ATP13A3, DPY19L3, SDK1, CCDC88C, CHTF18, PI3, SLC9B1, PDIA2, MUC16, CCDC81, PRR12, ITGA1, ADAMTS16, ATM, PLOD2, PTPN13, ZNF839, ZBTB7B, LMF2, CDHR5, CD58, ATN1, LEMD3, SUGCT, ATXN1, HRNR, NPIPB2, USP24, TRIM64B, CECR2, LCN9, PRAMEF1, NLGN3, RFX2, LONP1, DPP6, SLC39A4, PER3, BTN3A1, CARMIL3, HASPIN, MEX3B, CATIP, RNF31, TSPYL5, GPX1, MORN1, MTMR14, MED16, PRR36, ZNF77, HAAO, FNIP2, LILRA6, GPR68, OR5P2, SPANXC, TSTD2, PLBD2, SCAND1, OXSR1, IQCN, STEAP1, OR10J1, MN1, ITGAV, TPPP2, COL6A2, CNTNAP5, CCDC175, ZIC5, VCX3A, TMEM259, ZNF728, SAMD1, C1GALT1, PCBP4, LARP7, HCN4, UNC13D, CDC42BPG, DMRTA1, VWA2, HEPH, BORA, RASGRP1, MRS2, ZNF28, CDK11B, DUSP10, WBP2NL, SMARCA2, CCNB3, CFH, FOXD4L5, OR11H1, GTF2IRD2B, LCA5, THSD7A, TMEM207, LRFN5, CELSR2, MIB2, ACTL7A, QRICH2, FRMPD1, RPL22, RPS6KB2, PRDX1, VPS13A, GCH1, NEU2, LIPE, ADCY10, TCHH, KIFAP3, ALPG, GSPT1, WWC2, OR2T2, TG, DSC2, MED23, TTC17, CCDC40, TLR3, AMPH, PPP1R3A, PTPRH, IQSEC2, CCDC85C, CFAP69, KRTAP2-2, ELFN1, NDUFV3, GUCY2C, MYBBP1A, STARD8, ZNF185, BICRA, SPTBN5, ANGEL2, MMP10, ZDHHC11, AZIN2, TAF4, CRNN, ABCC1, ABCG5, MAG, SACK1B, CNOT2, MOB3A, ZNF227, SVEP1, TAF9B, GMCL1, PCDHB15, FBXO47, RP1L1, SHC2, OPLAH, MYCBPAP, GLP1R, IL11, C1orf94, TRIP11, USH2A, CTRC, KATNA1, MUC20, ARC, MAML3, CCDC148, MYO1E, KRTAP5-7, KRT10, FMN2, FHOD1, PRAM1, QRFPR, CRB2, CENPN, ZNF443, KDM6B, KYAT1, COL23A1, KRTAP10-8, ANKRD54, DENND5B, TENT5A, PCDHA3, FUT3, ADAM23, DMRTB1, ZNF341, TMEM169, NAV2, VRTN, NPAS1, CIMAP1D, PPARGC1B, NCF1, GOT1L1, LRP2, CMYA5, MAIP1, DNAH2, CHST8, ALAS2, CFAP46, NVL, NLRP2, FAT2, OR52E2, SP140L, SDC3, ADAMTS5, RPH3AL, RASA4B, SORCS2, FAM47A, FANCI, TCEA1, KLHDC9, FLG2, ANKRD60, IGSF21, MAPK15, MICU2, POU3F2, FAM209B, VPS16, CTSA, GON4L, CHGB, MASP2, APPL2, HTT, MTX1, SCAMP3, APC, FBXO45, IGFN1, ARSD, LRRC37A3, OR5M3, NOTCH2, CGB1, OR52W1, NOB1, ZNF91, RAB11FIP1, FAM186A, HPCAL1, BCL2L10, ZNF626, TXNDC2, CACNA1C, PRTG, NOP2, MPRIP, SPATA31D1, F7, EDEM3, ZKSCAN1, CFAP20DC, VEZF1, ZFYVE26, TM4SF20, PLIN4, SMPD1, MGA, CDH23, TRIM15, OR2A25, INF2, MYH8, MANEA, NOD2, SRCAP, DEUP1, PKD1, TPSB2, DLGAP5, SRPX2, ZBTB32, PRB1, MLH3, BRI3BP, PLEC, RASAL1, CDK5RAP1, SARM1, KRTAP4-7, NAPRT, SLC37A4, SLITRK5, EPM2A, ISM1, PBX2, NOP9, KIAA0586, KY, NACAD, TUBB8B, LATS1, SLC35D2, SYNE1, HLA-A, SHANK1, PLIN1, NHSL3, SLC47A1, TOP6BL, CDH13, RPTN, CHADL, LRRC37A2, GOLGA8O, CLIP1, MUC2, TTC6, SOCS6, OR4A16, DNAH1, CEP128, SLC35E3, SDK2, CCDC178, GOLGA8K, EXOC6, TFG, BACH2, BFSP1, HLA-DRB1, EEF2K, CGB2, CFAP54, PAPLN, MAP3K10, ASAP1, TRUB1, PLEKHH3, TRPV4, LRP5, FDXACB1, TENM3, ZNF66, DENND2A, TIMCC, GNL3L, KRTAP5-1, MAGEA6, KMT2C, ECEL1, SETD5, HLA-DRB5, MUCL3, IQSEC3, LCMT2, SP8, TBP, ZFHX3, EPO, MICAL3, PCDHB10, RNF19B, WDR55, PCF11, COL20A1, FAM47C, PRDM9, RHBDF1, ACOX2, TEX55, KRT19, ANKZF1, EVL, FAM178B, SKA3, ZFHX4, CGRRF1, FN3K, PIK3R2, A3GALT2, LDB3, STAB2, NIPAL4, SEC23B, ENPP1, SCARA5, IVL, NPHP4, SNTG2, ART3, ZNF571, GRIPAP1, PYGO1, EIF3J, SLC7A4, COL28A1, CYP4F3, PHLPP1, ARHGEF16, UBXN11, SSTR1, SIX2, TRPM2, ZNF354A, IFI44L, ADGRL1, PKP2, DCPS, POLRMT, APBA3, PDHX, LDLR, CTNNA3, RARB, LURAP1L

Column: NIHMS753666-supplement-2.xlsx-p1274-GENE_SYMBOLS
Genes (1107): TRUB1, TRPM1, RBM19, TBC1D3G, SPANXC, KRI1, SACK1B, NOD1, SHROOM4, GPRASP1, SBSN, MASP2, ABCA7, ANXA10, PCDHGA5, CNTNAP5, CHST8, SH3BP5, SIGLEC14, ZNF728, PRAMEF4, EIF3J, LMTK3, ZNF724, IGFBP6, CD58, PLCXD1, RTL10, PTH1R, ZDHHC7, CNTFR, CCDC178, TDG, CEP128, ICOSLG, PABPC1L, CCNJ, SLC47A1, LOC102724971, MICAL3, ALPG, LRRC37A3, CENPN, HLA-B, LMNTD1, CDC42BPG, BNC2, SUGCT, SPICE1, VRTN, TMEM207, KRTAP9-8, F5, ADAMTS5, OR52E2, NAT2, GOLGA6L1, SARM1, STMP1, BCDIN3D, MAP3K10, CRYAA, ZNF417, LCA5, TAS2R4, HSD11B1L, SLC8A2, ENPP1, EFCAB6, SPATA31A3, AGAP6, PCF11, MLH3, TRIP6, DSC1, NEU2, COL28A1, SPATA46, FEZ2, DDX25, PEX5, SLC4A3, FRMPD1, PDIA5, OTOP3, FMN2, DUSP10, CLEC18A, PLA2G4E, ZNF141, MOB3A, NOC4L, DMRTA1, PRKRA, MED16, GPX1, NOP2, RCSD1, KRT10, TMEM169, TTC31, TMEM259, MELK, PPP6R1, ITPRID1, A3GALT2, TREH, NBPF15, STARD9, MED23, HAAO, SAMD1, CBX4, LDLRAD3, MRGPRX4, TRAK1, TOP3B, TM4SF19, FSTL3, FCGR2A, OR4A16, THADA, SLC39A4, LACTB, DEF8, MYH7B, HPCAL1, GPSM1, TTC6, GPR68, GOSR1, KCNMB1, LILRB5, KNL1, FHOD1, H1-6, DDX51, UNK, BACH2, SKA3, MIB2, FOXD4L6, SLC22A6, CFAP69, OTUD7B, ADCY9, SLC9B1, LDB3, ARMH4, CREBBP, HLA-DRB1, ZNF492, PER3, RARB, ARHGAP33, SMOC2, KCTD1, SP8, CASKIN2, HMCN1, SPTBN5, FOXN4, DUS1L, PCDHB10, NUGGC, ITGB6, DROSHA, PPARGC1B, LTBP2, PTCHD4, SUPT20H, SLC17A8, IQSEC3, MUC17, CRB2, ZNF185, FAM209B, RGPD8, HLA-A, TTN, CKM, CACFD1, MROH2A, RGS12, PLCH2, CNOT2, KYAT1, DENND5B, TGFB2, TCEA1, HRNR, KRT13, UTF1, APOB, KRTAP1-1, PABPC3, RTTN, BICRA, MCC, CD163L1, PRB4, ECI2, TTC14, SCN1B, APH1B, NOMO3, LILRB2, ATXN3, MYO1E, COL20A1, OGFR, ACOX2, OR10J5, KRTAP5-4, MANEA, TAF4, ETFB, IL3RA, ZNF700, OR2A25, FANCI, EPO, NACA, TXNDC2, MYBBP1A, OR11H1, ANGEL2, EVC, MCUR1, ENTPD4, GPRC5B, NOP9, SNTG2, NUP210L, TNRC6C, SPEF2, SHPK, POU6F2, C1GALT1, ADGRL1, NEU4, ADAM28, TSTD2, FAM20C, TAF9B, VPS13A, IGSF21, ENHO, SEPTIN7, NOTCH4, FRMD3, OR52W1, ABCC2, CDKL3, KRTAP5-1, KRTAP5-7, CFH, CLSTN2, SEPTIN11, ATXN7, FAM47C, HASPIN, NANOS2, HTT, MAG, NXNL1, ADAMTS16, CTSA, UPK3BL1, ITGAV, CSF2RA, SERPINA9, FDXACB1, MRPL38, MMP10, POMGNT1, GOLGA8O, PRIMA1, TATDN1, PCDHB15, SDC3, TENM3, ITGAX, COQ8A, EMC3, KRTAP4-2, CTRC, PDPK1, DLGAP5, SLAMF8, RAB11FIP1, ZNF732, KRTAP2-2, TSKS, NCF1, ABCG5, USH2A, TLR5, MKKS, NBPF10, RPAP2, RBFOX2, GOLGA8M, SORCS2, EVC2, TNRC18, NHSL3, ERICH6, CAMKK2, ACP5, ERBB3, ARAP1, TRIM15, POLRMT, NANOS1, SDK1, KLHDC9, HHIPL2, ZIC5, IL33R, HLA-DQB1, RBMXL3, STAB2, COG2, RHBDL2, ITPRIPL2, SMARCA2, SPATA31D1, HRAS, AVIL, RPTN, LCN9, SOAT2, ZBTB32, NEXN, DENND5A, SEMA7A, ASXL2, ZNF77, MYO9A, CHST15, ZNF771, DEFB131A, ALMS1, ERAP2, CIMAP1D, ITGA6, FLT4, ADGRG1, OR2J1, LRRC37A, ARSD, GOLGA2, RIMBP2, MUC6, ZSCAN20, NXPH2, PLA2G4F, KIF4B, FADS6, CCDC88C, UNC13D, RASA4B, SRRM1, NKD2, DNAH3, LZTS1, BIRC2, CAV1, DMRTB1, ZNF341, SCAMP3, HPS3, KIAA1549, NBPF14, OR5P2, SLC22A23, ZNF804B, MEP1B, CYP4F3, RUSC2, LRP2, DCPS, BFSP1, FAM47A, MAEL, OXSM, LRFN5, CHADL, TTYH1, TCP11L2, KRTAP10-7, SLC9C1, ESX1, INTS4, MYOM3, SPINT1, POTEG, FOXK2, ARMH1, ZNF626, CGRRF1, IL5RA, ADAMTSL3, NPIPB11, THSD7A, ADGB, GTF2IRD2B, KRTAP4-8, ANKRD20A1, ELP4, SLC37A4, NBPF20, SHCBP1L, RHOXF2, FAAP20, OR4F15, SCARA5, NLGN3, AHNAK2, DOCK6, HCN1, KCNMA1, ZFYVE26, IGFN1, GON4L, OR4N4, MTX1, TIMCC, KRTAP5-5, CYP2E1, DENND2A, PRTG, MN1, LDLR, PIK3R2, EFCAB14, LARP7, TGOLN2, C1orf198, DCLK2, TMEM145, FRMPD2, AKAP11, ASXL3, APBA3, TRPV4, ASPN, SYNGAP1, TDRD15, C2CD3, ZNF28, NAV2, IVL, TOP6BL, WWC2, PHLPP1, ARMCX4, STMN1, KLK5, ATM, STARD8, GALNT2, RPS6KB2, GARIN5A, ELMO3, AGL, DCHS2, COL6A6, BPTF, DDO, RBP3, HLA-DQA2, TSPOAP1, TFG, C10orf71, AP4S1, DISP3, PTPN13, TRIP11, GAGE2A, PCDHA9, SPRY2, SERINC2, GOLGA8S, MUC1, HCN4, PLOD2, ALG13, CNGA2, FLG2, ALDH3B2, TG, CFAP20DC, SYNE1, ATP8B3, CEP85, IFI44L, SHANK2, KRTAP10-8, ABCA4, ADAMTSL1, PLEKHH3, RAPGEF5, CHTF18, MUC20, GOLGA8K, GOT1L1, ZNF697, CPD, ABCB8, SMPD1, C7orf25, OBSCN, DNAI4, CFAP46, HEPH, GRIPAP1, TCTN1, AK2, GRAMD2A, KCNG4, CDH23, TNFAIP2, DEUP1, SH3TC2, IQSEC2, ANKRD42, SETD5, EVI5, MUC5B, KIFAP3, GAD2, DSPP, MYBPHL, EPM2A, AGAP3, TPR, TOP1MT, DPY19L3, MORN1, ELFN1, LY6K, PROM1, PLCB3, APOBEC1, SSTR1, PCSK9, EGFL7, LMOD1, AHRR, ADAMTS2, KMT2C, UNC45B, NOTCH2, NDUFV3, RGS22, CCDC40, ENAH, SPTY2D1, VPS16, BRINP1, LNP1, KIAA0586, OPLAH, MYO15A, GOLGA8Q, SRPK2, SOX21, DHCR24, THAP7, WBP2NL, LMF2, TM4SF20, ZNF729, ECEL1, PLBD2, SLC35D2, PRB1, ZNF227, NVL, POU3F2, PYGO1, TSPYL5, MPRIP, NPAS1, OR2T34, PCDHA3, ZNF571, ANKZF1, GOLGA6C, ESRRB, FBXO47, PEX1, EXOC6, GOLGA6L10, NUP153, MTERF1, ECE2, KRT19, HLA-DRB5, EBNA1BP2, NPIPB5, CLDN2, MATCAP2, INF2, ZAN, TBX2, SLC6A3, UBXN11, TMEM247, FSIP2, TULP4, FOXE1, CDHR5, ABCC1, ZNF845, MDN1, CACHD1, PI3, ZNF429, MYH8, AHNAK, RPL22, OR4F17, MSH3, MTMR14, QRFPR, KRTAP10-12, BGN, CACNA2D2, ZNF91, FBXO33, WIZ, SBF1, PRDM9, APPL2, PIP4P1, CCDC85C, FBXO25, RNF31, TLR3, BICD1, MGA, TSPY8, PKP4, STOX2, AUTS2, OR11H12, EIF4E1B, CARMIL3, ISM1, MUC4, TCHH, NKD1, TNXB, GALNT9, COL23A1, MAGEB2, GSPT1, PAM, LCMT2, DGKQ, RNF19B, SLC2A4RG, RASL10B, KRTAP9-2, SHANK3, ANKDD1B, TMPRSS9, SYT7, HSPG2, MERTK, OR4B1, KAT6A, ADAMTS1, F7, KCNN3, APBB3, FOXD4L5, ATP2A2, KATNA1, ZNF443, NPIPB3, SRCAP, ANK2, VCX3A, CEP290, CDH13, CYP26A1, ZC3H3, EVL, C15orf40, PLIN4, DACH1, CORIN, TRDMT1, ZC3H13, SYTL2, FOXD4L3, C1orf94, EML5, ADCY10, BMPER, NAPRT, DCTN1, CLRN3, OR10J1, SBK1, ZNF599, ZNF98, CEP192, IQCN, CTAGE8, PLEKHF1, HLA-DQA1, SMO, NUBPL, NOD2, COL16A1, PRX, SLC19A1, ZPBP, UNKL, MEX3B, KRTAP6-2, ZNF749, CACNA1C, ASAP1, KRT77, SPATA24, TECTB, KRTAP10-6, MRS2, ZNF343, KRT8, DENND2C, RPL28, GUCY2C, FAM120B, GOLGA6L2, DNAH2, PBX2, AMPH, HAUS2, IFIT1, CHSY1, ZNF839, PRAMEF1, KRT82, MADCAM1, SOCS6, OR2T35, ANKRD34B, FNIP2, ZNF658, OR2T2, BPHL, BCR, COL12A1, OR5M3, NKX2-3, PTPRN2, ATP1A4, ALAS2, ZKSCAN1, SRPX2, SPATA31H1, PPP1R3A, DHX36, C2, HRCT1, MUC16, BORA, CCDC81, POM121C, FBXO45, SCAND1, ART3, TAL1, LONP1, ZNF844, RNF145, C1orf185, CADPS2, OIT3, DRD4, EP400, FANCA, GOLGA8N, SLAIN1, ATXN1, STEAP1, ASIC5, RGSL1, AEBP1, HGSNAT, UCHL5, TDRD12, BLTP2, KRT18, ANKS3, CLC, AR, HEBP1, PDHX, SPRN, LRIG1, PLXNA2, CYP2J2, ZBTB7B, KRTAP4-5, DNAH7, DNAAF5, SALL3, ANKMY1, ESRRA, EHBP1L1, DENND4C, LATS1, ARHGEF16, FN3K, EDEM3, PSG4, RIF1, ZNF66, ZNF165, ATN1, STAU2, GEMIN5, HEMK2, AGAP5, OXSR1, ZNF354A, DSC2, ZNF880, MYRIP, USP24, TRIM64B, CTNNA3, OR5A1, ARFGAP2, OXCT1, PYGM, OR51L1, EPB41L3, PBRM1, STIP1, ABTB3, MTMR9, PLEKHH1, FUT3, CATIP, RPH3AL, LILRA6, NCOR2, CMYA5, USF3, FOXO6, CCDC175, MUC21, SH3BP5L, FLNB, MUC19, SKOR1, AKAP13, PCBP4, MTPAP, ZBTB38, NIPAL4, GNL3L, DEAF1, DCAF8L2, CLSTN3, ZFHX3, EXOC4, ANKRD60, NPY1R, TRPM2, CD160, LIAT1, CEP162, FBRSL1, ZNF71, TANK, MET, ASCC2, PTPRH, MMP13, SLC24A3, KCNC3, ADH6, ITGA4, DPP6, DNAH1, ABCC3, CFAP54, OR9G4, CLIP1, TRIOBP, ADAM23, OTP, GMCL1, CDK13, SP140L, BRI3BP, SEC23B, FAM8A1, TENT5A, SGPL1, CBFA2T3, TMEM186, SLC35E3, CCNG2, IFIH1, PARP4, PKP2, CHGB, ANGPTL1, MAML3, RGPD3, PTTG2, NACAD, ANGPTL6, ALS2, MAGEA6, NPAP1, GLTP, CEL, ARHGEF5, LYST, EXD3, HVCN1, ZNF544, CGB2, PTPRB, KRTAP4-7, ZNF257, ATP13A3, QRICH2, DENND2D, PRR12, PROP1, SIX2, PRAM1, PNKP, FAT2, FHAD1, ADAMTS7, GREB1L, PLXNB1, APC, WASF3, IL11, DLX6, NEFH, PKD1, TBXT, KY, RASAL1, SEC16A, PCLO, MUC12, COL6A2, SHC2, TMPRSS12, CNTNAP3B, CLN6, NLRP2, RP1L1, ZNF678, ANKRD54, PCSK5, MRPS7, LRRC37A2, FKBP4, MICU2, RRBP1, KNDC1, SPDYE1, PRDX1, RBFA, PLIN1, SKIDA1, ETS2, OR6B2, RNF133, ZNF568, PRB2, PWP1, CCT8, BCL2L10, TP53TG5, ITGA1, MDC1, BTBD2, SDK2, NOP14, SFXN3, KDM6B, C10orf53, TBP, TPTE, VWA2, ABHD1, ENTPD3, CACNA1G, CFAP44, TRMT44, POLK, PLA2G6, FCGBP, NOB1, SOX11, SLC4A7, WDR55, LIPE, GLP1R, TPSB2, CTDP1, VEZF1, ATP10A, PLEC, OR51A4, POM121, BSDC1, RIMBP3, SLC7A4, EEF2K, PDIA2, RBM39, LAMA2, CELSR2, GCH1, DMRTA2, LRP5, ZDHHC11, CSMD3, ZNF414, CGB1, MUC8, SERPINA12, ACTL7A, CCDC148, CDK11B, NLRP1, AVEN, RRAS, ATF7IP2, SAMD9, FAM178B, FFAR4, ARC, CDK5RAP1, PCSK1, SPTBN2, BHLHE23, TP53TG3D, PLEKHG2, KIF1A, FAM186A, C11orf96, PTPRQ, LIG4, MUC2, FBLN7, ECM2, SHANK1, RPS6KA5, CCNB3, SVEP1, SLITRK5, RFX2, LURAP1L, MICAL2, TEX55, TPPP2, ATAD3A, MESP1, PAPLN, NPHP4, UBL4B, MARVELD2, TRMT6, VPS50, MMS22L, CAPN12, ME1, LEMD3, LAMB1, CCDC181, CPNE1, TTC17, MUCL3, RHBDF1, PTAFR, XDH, ZFHX4, CRNN, CECR2, ITGA5, SLC25A38, RNF212, BTN3A1, MYCBPAP, MAPK15, RASGRP1
